Paper: PMC11081512
Source: Rummagene, which extracts columns of genes from supplementary tables. Genes are given as human symbols even where the study used another organism, and not in the table's order.

Column: pbio.3002259.s002.xlsx-pv_0_05-Unnamed_7
Genes (1347): AATF ABCA10 ABCD1 ABCF2 ABHD15 ABHD16A ABHD6 ABI1 ABI3 ABTB1 ACACA ACIN1 ACO1 ACTN4 ACVRL1 ADAM15 ADAM19 ADAM8 ADAR ADCY9 ADPGK ADPRH ADTRP AFAP1 AFF1 AGAP2 AGAP3 AGAP9 AGO4 AGPAT3 AGPAT4 AGTPBP1 AHCY AHI1 AKAP17A AKAP9 AKIRIN2 ALDH16A1 ALDH18A1 ALDH1B1 ALDOA ALG1 ALG5 ALS2CL AMDHD2 AMIGO1 AMPD3 AMY2B ANAPC1 ANAPC4 ANKDD1A ANKLE2 ANKMY1 ANKRD10 ANKRD12 ANKRD28 ANKRD52 ANKRD6 ANKS1A ANXA1 AP3M1 APBB3 APEH APOBEC3C APOL3 AQP9 AR ARFGAP1 ARFGAP3 ARGLU1 ARHGAP11A ARHGAP33 ARHGAP35 ARID3B ARL6IP5 ARL8A ARMCX3 ARPC4 ARRB1 ARRDC2 ARRDC4 ASIC3 ASPNAT ASPSCR1 ATAD3A ATF3 ATF4 ATG16L2 ATIC ATOSB ATP10D ATP13A1 ATP13A3 ATP1A1 ATP2A3 ATP6V0D2 ATP6V1A ATP6V1B2 ATP6V1F ATP6V1G1 ATP6V1H AURKA AURKC AVPI1 B3GALT6 B3GNT2 B3GNT5 B4GALT1 B4GALT5 BAG1 BAK1 BANP BATF2 BAZ1B BBS2 BBS5 BCAR3 BCL2L1 BCL6 BCL9L BCR BIN3 BLTP2 BMAL1 BMF BMP2 BMPR1A BMS1 BOLA3 BOP1 BPNT1 BRI3 BRI3BP BRPF3 BSDC1 BTAF1 BTBD19 BTG2 BTN3A2 BZW2 C1QBP C1orf21 C6orf136 C6orf62 C9orf72 CA2 CACHD1 CAMSAP1 CAPRIN2 CAPS CARD19 CARD9 CASP10 CASS4 CATSPER2 CBFA2T2 CBLB CBR3 CBX6 CC2D1B CC2D2B CCDC117 CCDC14 CCDC150 CCDC180 CCDC82 CCDC86 CCDC92 CCDC93 CCDC9B CCL22 CCL3 CCL3L3 CCL4 CCND1 CCNG2 CCNI CCNK CCNL1 CCNL2 CCRL2 CCT3 CCT4 CCT7 CD109 CD163L1 CD200R1 CD300LB CD4 CD58 CD72 CD83 CD86 CD99L2 CDC16 CDC42 CDC42EP3 CDK11A CDK18 CDK4 CDK5RAP3 CDON CDR2 CDR2L CENATAC CENPC CENPT CEP19 CEP295 CEP83 CERT1 CFAP70 CGAS CHD2 CHD4 CHKA CHKB CHML CHMP1B CHP1 CHST10 CHSY1 CHTF8 CIPC CKAP4 CLCN6 CLDN15 CLDND1 CLEC4A CLIP4 CLK1 CLK2 CLK3 CLN3 CLPTM1 CMKLR1 CNTROB COG3 COMMD2 COPS6 COQ3 CPD CPEB2 CPSF4 CPT1A CREB5 CRISPLD2 CRTC1 CRYGS CSAD CSF1R CSGALNACT2 CTSL CTTNBP2 CUL9 CXCL2 CXCR4 CXCR5 CYB561A3 CYBB CYGB CYP19A1 CYP1B1 CYSLTR2 CYTH1 CYTIP DAPK1 DCAF11 DCAF15 DCAF8 DCUN1D3 DDHD1 DDIT3 DDX10 DDX17 DDX39B DDX3Y DEDD2 DENND3 DENND4B DENND4C DENND5A DGAT2 DHCR24 DHRS3 DHRS4L2 DHX34 DMTF1 DMXL2 DNAAF9 DNAH1 DNAJA1 DNAJA4 DNAJB1 DNAJB2 DNAJB5 DNAJB6 DNAJB9 DNAJC12 DNAJC24 DNASE1 DNHD1 DNMBP DOCK3 DOK2 DOK3 DPEP2 DPYSL3 DUSP1 DUSP10 DUSP5 DYNC1LI2 DYNLL2 DYNLT2B DYNLT5 DYRK1A DYRK2 EAF1 ECHDC2 EEF1A1 EEF2 EEIG1 EEIG2 EFCAB14 EFEMP2 EGR1 EHD4 EHF EIF2AK3 EIF3B EIF3I EIF4A1 EIF4A2 EIF5A EMILIN1 EMP1 ENDOV ENG ENO1 ENO2 ENOSF1 ENTR1 EPHB2 EPM2AIP1 EPOP EPRS1 ERBIN ERMAP ERMN ERN1 ERRFI1 ERVK3-1 ETS1 ETV5 EVL EXTL3 EYA3 EZH1 FADS1 FADS2 FADS3 FAM110A FAM111A FAM120A FAM120C FAM124B FAM13A FAM193B FAM20C FAM216A FAM221A FAM53B FAM81A FAN1 FARSB FASN FBP1 FBXL19 FBXO21 FBXO36 FCGR1A FCHO2 FCRLA FEM1C FERMT1 FERMT2 FFAR4 FGD6 FGL2 FGR FHIP1B FKBP4 FKBP5 FLCN FLI1 FLNB FLVCR2 FNBP4 FNDC10 FNIP1 FNIP2 FOCAD FOSL1 FOSL2 FOXK1 FRS3 FRY FSCN1 FSD1L FTH1 FZD1 G3BP1 G6PD GABBR1 GADD45GIP1 GALM GAPDH GAPT GARRE1 GBA2 GCNT1 GCNT2 GDI1 GDI2 GEM GEN1 GGA1 GGACT GGNBP2 GIGYF1 GIMAP1 GIMAP4 GIMAP6 GIMAP7 GIMAP8 GK GLIPR2 GLT1D1 GM2A GOLGA7B GOLGA8B GORAB GOT2 GPAT3 GPATCH2L GPATCH4 GPCPD1 GPI GPR141 GPR155 GPR156 GPR35 GPR68 GPR82 GPS2 GPT2 GRHL1 GRIN2D GRIN3A GRWD1 GSDME GSTM2 GTF2I GTF2IRD1 GTF3A GTPBP2 GYS1 H1-0 H2AC8 H6PD HADHA HAMP HAUS7 HAVCR1 HBEGF HBP1 HDGF HDLBP HECTD3 HERC6 HERPUD1 HGH1 HIC1 HIPK2 HIVEP3 HK1 HLA-DPA1 HLA-DQA1 HLA-DRA HLA-DRB1 HLA-DRB5 HMGB2 HMGCR HNRNPAB HNRNPM HPS4 HPSE HS3ST2 HS3ST3B1 HSDL1 HSF4 HSP90AA1 HSPA1A HSPA1B HSPA4 HSPA5 HSPA6 HSPA8 HSPBAP1 HSPD1 HSPH1 ICA1L ICMT ID1 ID2 ID3 IDH1 IFFO1 IFI6 IFIH1 IFITM10 IFNLR1 IKBKE IL10RA IL13RA1 IL18BP IL1B IL1R1 IL2RG IL6R ILRUN IMPDH1 INPP5D INPP5E INTS1 IRAK2 IRF2BP2 ITGAL ITGAX ITGB3 ITGB7 IVNS1ABP JAG1 JAKMIP2 JARID2 JOSD1 JUP KAT14 KBTBD2 KCNAB2 KCNIP2 KCNJ5 KCNK6 KCNMB1 KCP KCTD7 KDM3A KDM5D KDM6B KDM7A KHK KIAA0930 KIAA1958 KIF24 KLC1 KLF13 KLF6 KLHDC8B KLHL18 KLHL24 KLHL6 KMT2B KPNA2 KRI1 KRTCAP3 L3MBTL1 LACTB LAMB3 LAMTOR5 LARS1 LASP1NB LAT LBH LCNL1 LCP2 LDHA LDHB LDLR LENG8 LETM1 LGALSL LILRB3 LIN7B LITAF LMTK1 LONRF3 LOXL3 LPAR1 LPAR2 LPCAT1 LPIN1 LRCH1 LRFN3 LRIG2 LRP3 LRP6 LRRC25 LRRC40 LRRC8B LRRFIP1 LTBP2 LTBP3 LTO1 LXN LYPD1 LYSET LYST LYZ MADD MAEA MAFG MAFK MAMLD1 MAN2A2 MAN2C1 MANBA MANF MAP2K3 MAP3K12 MAP4K3 MAP6D1 MAPK13 MAPK7 MAPK8IP3 MARCHF1 MARCHF6 MARCHF9 MARCKSL1 MB21D2 MBD6 MBOAT7 MCOLN3 MDM4 MED15 MEF2D MEGF8 MEGF9 MET METAP1 METTL17 MICAL1 MIDEAS MIEF1 MISP3 MITD1 MITF MKI67 MLEC MLLT10 MLPH MLX MMP17 MMP19 MNMIP1 MOAP1 MORC3 MPEG1 MPZL3 MRPL12 MRPL3 MRPS34 MRTFA MS4A7 MSC MSH5 MSS51 MT-ATP6 MT-ATP8 MT-CO1 MT-CO2 MT-CO3 MT-CYB MT-ND1 MT-ND2 MT-ND3 MT-ND4 MT-ND4L MT-ND5 MT-ND6 MT1E MT1F MT1G MT1H MT1M MT1X MT2A MTA2 MTMR10 MTSS2 MUC20 MUTYH MVB12B MVD MVP MYBPC3 MYCBP MYH9 MYO15B MYO18A MYO19 MYO5C MYSM1 MZF1 N4BP2L2 NAA15 NAA16 NAB2 NABP1 NAGA NAPB NARS2 NAT9 NAV1 NBL1 NBPF1 NBPF12 NCDN NCF1 NCK1 NCLN NCOA4 NDC1 NDE1 NDST1 NEB NECTIN4 NEFH NEK9 NETO2 NF2 NFAM1 NFATC2IP NFATC3 NFE2L3 NFIC NFKBID NFKBIZ NHP2 NID1 NIPAL4 NISCH NIT1 NKD1 NKTR NLRC4 NLRP1 NLRP3 NOL10 NOL4L NOLC1 NOMO1 NOP9 NOXA1 NPC1 NPEPL1 NPHP3 NPIPB5 NQO1 NQO2 NR1H3 NR2F6 NR4A1 NRIP3 NSD1 NSF NSMCE2 NUDT19 NUDT3 NUP88 NUPR1 NUTF2 OAS1 OCEL1 ORAI2 OSBPL7 OSGEP OSGIN2 OSM OTUD1 OTUD3 OTUD7B OTULINL OXR1 P2RX7 P2RY1 P2RY6 P4HTM PA2G4 PABPN1 PAFAH1B2 PAICS PALS1 PAN2 PAQR5 PARK7 PARP15 PARP6 PATL1 PATL2 PAXBP1 PCBP1 PCF11 PCID2 PCMTD1 PCNX4 PDCD11 PDE2A PDE8A PDXDC1 PDXK PDXP PER2 PER3 PGAP1 PGD PGGHG PGS1 PHACTR2 PHAF1 PHF1 PHF13 PHKG1 PHLPP1 PHRF1 PIGG PIK3IP1 PIK3R1 PIK3R3 PILRB PIP5K1B PKM PKN2 PLAUR PLCL2 PLCXD1 PLEKHA7 PLEKHG2 PLEKHM2 PLIN2 PLK3 PLPP3 PLPP5 PLPP7 PLXNA2 PLXNA3 PLXNB1 PMEPA1 PMP22 PMVK PNISR POFUT2 POFUT3 POLD2 POLE POLR1A POLR1B POLR3B POLR3H POP1 PPARG PPBP PPM1F PPOX PPP1R3B PPP2R5D PPWD1 PRADC1 PRAG1 PRDM1 PRDM10 PRDX6 PRELID3A PRKAB2 PRKAR2A PROC PRPF39 PRR11 PRXL2A PRXL2B PSME2 PSPH PTAFR PTDSS1 PTDSS2 PTEN PTER PTGDS PTGER2 PTGFRN PTMA PTP4A2 PTPA PTPDC1 PTPN7 PTTG1IP PVR PXDC1 PXMP4 PYCR3 PYGB QRICH1 QTRT1 RAB11FIP3 RAB13 RAB3D RAB3IL1 RAB5IF RABL2A RABL2B RAD51AP1 RAD9A RAD9B RALA RALGDS RALGPS1 RANBP1 RANGAP1 RAPGEF3 RARG RASGRP3 RAVER1 RB1CC1 RBM14 RBM25 RBM39 RBM44 RBM5 RBM6 RBMS1 RCOR3 RCSD1 RDX REC8 RELT REV1 REV3L RFLNB RFX2 RGCC RGL1 RGS1 RGS12 RGS14 RGS16 RHBDF1 RHEB RHOF RICTOR RIGI RILPL1 RIMKLB RIN2 RIPK2 RIPOR1 RND3 RNF146 RPL13 RPL18A RPL4 RPL7 RPN1 RPP25 RPRD1B RPS2 RPS24 RPS4X RPS6 RRAGC RRBP1 RRM2 RRP12 RRS1 RSL1D1 RSRP1 RTN3 RTP4 RUFY3 RUNX3 RUVBL1 RWDD2B S100A8 S100A9 S1PR2 SAMD4A SAMHD1 SAMSN1 SAR1A SAT1 SCAP SCD SCIMP SCML1 SDS SEC31B SEC61A2 SEMA4B SEMA4C SEMA6B SENP7 SERBP1 SERPINB9 SESN3 SET SETDB2 SFXN1 SFXN4 SGK1 SGK3 SGPL1 SGSH SGSM2 SH3BP4 SH3BP5 SHISA5 SHROOM4 SIGLEC10 SIGLEC14 SIGLEC7 SIPA1 SLA SLAMF8 SLC11A1 SLC11A2 SLC16A1 SLC16A10 SLC16A3 SLC16A5 SLC17A5 SLC19A2 SLC1A3 SLC1A4 SLC1A5 SLC22A1 SLC22A15 SLC25A13 SLC25A15 SLC25A28 SLC25A29 SLC25A34 SLC25A37 SLC25A45 SLC26A11 SLC27A4 SLC29A1 SLC2A3 SLC33A1 SLC35A3 SLC35C1 SLC37A1 SLC38A2 SLC39A8 SLC45A4 SLC46A1 SLC4A8 SLC5A3 SLC7A8 SLC8B1 SLCO4A1 SLX4IP SMAD6 SMAD7 SMAP2 SMC4 SMIM29 SMOX SMURF2 SNAI1 SND1 SNX20 SNX9 SOBP SOCS6 SORBS3 SORD SORL1 SOWAHD SOX12 SOX13 SPAG9 SPATS2L SPECC1 SPG11 SPG7 SPIDR SPOCD1 SPR SPSB1 SPTAN1 SPTBN5 SREK1 SRGAP2 SRGAP2C SRSF11 SRSF4 SRSF5 SRSF7 SS18L1 ST3GAL2 ST3GAL6 ST6GAL1 ST8SIA4 STARD13 STARD5 STARD9 STRADA STUM STX1A STX2 STX3 STX4 STX7 SUFU SUGP2 SULT1C2 SUMF2 SUN1 SYVN1 TAGLN TAMALIN TANGO6 TBC1D15 TBC1D2 TBC1D30 TBC1D32 TBC1D8 TBK1 TBL2 TBP TCAF1 TDP2 TENT4A TENT5A TEPSIN TES TESK1 TESK2 TFCP2L1 TFG TFPI TGIF1 THBD THBS1 THEM6 THOC2 TIE1 TIFAB TIMD4 TIMM10B TIMP1 TIPARP TIPE1 TIPE2 TIPE3 TJAP1 TJP2 TLE4 TLR8 TM2D3 TM4SF19 TM6SF1 TM7SF2 TMCC3 TMEM109 TMEM119 TMEM131L TMEM160 TMEM163 TMEM181 TMEM209 TMEM234 TMEM236 TMEM268 TMEM273 TMEM80 TMPO TNFAIP2 TNFRSF11A TNFRSF12A TNFRSF14 TNFSF15 TNRC18 TOM1 TOMM70 TOP1 TOR1AIP2 TP53BP2 TPM2 TPRG1 TPX2 TRAF5 TRANK1 TRIM14 TRIM28 TRIP10 TRMT5 TRNAU1AP TRPS1 TRUB2 TSC1 TSNARE1 TSPAN17 TSPAN33 TSPAN7 TSPYL1 TSR1 TTC21A TTC32 TTC39C TTLL3 TUBA1A TUBA1B TUBB TULP3 TXNIP TXNRD3 U2AF1L4 UAP1L1 UBALD2 UBASH3B UBIAD1 UBR5 UBXN11 UBXN7 UCK2 UGCG UGGT1 UHRF2 ULK2 ULK3 UNC5B UPF3A UPK3B URB1 USP10 USP12 USP13 USP30 USP49 USP5 USP9Y UTP14A UTY UVSSA VAC14 VAMP2 VARS1 VDR VEGFA VENTX VMAC VMP1 VNN1 VPS13A VPS13B VPS26C VSIR VTI1B VWA1 WASL WDR19 WDR27 WDR3 WDR43 WDR59 WDR5B WDR91 WHRN WIPI1 WNT2B WNT5A WSB1 XBP1 XKR8 XRCC5 XXYLT1 XYLT2 YBX1 YJU2B YWHAG ZBED5 ZBTB34 ZBTB43 ZBTB5 ZC3H11A ZC3H12A ZC3H12D ZC3H4 ZC3HAV1 ZCCHC14 ZCCHC24 ZDHHC17 ZFAND2A ZFAND4 ZFP36 ZFP36L2 ZFYVE16 ZFYVE28 ZGRF1 ZMYM6 ZMYND15 ZNF106 ZNF117 ZNF143 ZNF224 ZNF250 ZNF251 ZNF266 ZNF267 ZNF331 ZNF333 ZNF337 ZNF354B ZNF365 ZNF366 ZNF419 ZNF449 ZNF493 ZNF503 ZNF514 ZNF516 ZNF529 ZNF562 ZNF567 ZNF596 ZNF609 ZNF618 ZNF624 ZNF652 ZNF655 ZNF680 ZNF700 ZNF710 ZNF771 ZNF83 ZNF852 ZNG1F ZYX

Column: pbio.3002259.s003.xlsx-pv_0_05-Unnamed_7
Genes (1379): ABCB4 ABCC3 ABCC4 ABHD18 ABI3 ABR ABTB2 ACAP3 ACER2 ACOT1 ACOT2 ACTN1 ACVR2A ACVRL1 ADA ADAM19 ADAM8 ADGRA3 ADGRB1 ADGRE1 ADGRE2 ADHFE1 ADORA3 ADPRH ADPRHL1 ADRA2B AFG2A AGAP1 AGAP3 AHNAK AHNAK2 AHRR AK4 AKAP11 AKAP17A AKAP3 AKAP7 ALDH5A1 ALG2 ALG6 ALKBH2 AMDHD2 AMMECR1 AMZ1 ANK2 ANKRD35 ANKRD36 ANKRD46 ANKS1A ANO7 ANTXR2 ANXA1 AP1S3 AP3M1 AP3S2 AP5B1 AP5S1 AP5Z1 APOBEC3F APOC2 APOL3 APOL6 ARF6 ARFGAP3 ARFGEF3 ARFIP1 ARHGAP24 ARHGAP4 ARHGEF17 ARHGEF18 ARL4C ARMCX2 ASB3 ASF1B ASIC1 ASPHD1 ATAD3B ATG9B ATP10D ATXN10 B3GALNT1 BAALC BAAT BABAM2 BAG3 BAMBI BANP BATF BCAR3 BCL2 BCL2L1 BCL2L11 BCL2L13 BCL3 BEAN1 BHLHE40 BHLHE41 BIRC5 BMP6 BMPR1B BPGM BRMS1L BRPF3 BTG2 BTK BTN3A1 BTN3A2 C10orf143 C12orf60 C16orf54 C18orf54 C1orf226 C3AR1 C5orf22 CA2 CAB39 CABP4 CADM1 CALHM6 CALU CAMK2D CAMSAP1 CANX CASP3 CASP5 CASP7 CASS4 CAT CATSPERG CBFA2T3 CBLB CC2D2A CCDC117 CCDC150 CCDC171 CCDC180 CCDC88A CCDC92 CCDC93 CCL2 CCL7 CCL8 CCM2 CD14 CD163L1 CD180 CD22 CD226 CD274 CD300E CD300LB CD38 CD40 CD47 CD48 CD86 CD93 CDC42BPA CDC42EP2 CDK18 CDK2AP2 CDK5RAP3 CDKL5 CDKN1A CDKN1C CDON CDR2 CDS1 CEACAM4 CEBPE CELSR1 CEMIP2 CENPA CEP164 CEP170 CEP170B CEP295NL CEP70 CEP97 CERS4 CERS6 CES4A CFB CFP CGAS CHCHD7 CHD2 CHI3L2 CHLSN CHML CHST13 CHST2 CHSY1 CHTF18 CHTF8 CIBAR1 CIDEB CIITA CKAP2 CKB CKLF CLCN4 CLDN23 CLEC10A CLEC2D CLIP2 CLMN CLN8 CLSTN3 CMIP CMKLR1 CMTM6 CMTR2 CNOT12 CNOT8 CNTF COL23A1 COL6A2 COL6A3 COL8A2 COMTD1 COPG1 CORO1C CORO2A CPEB3 CPSF2 CRACR2A CREB3L2 CREBRF CRELD2 CREM CRIM1 CRISPLD2 CRY1 CSAD CSF1R CSF2RB CSNK1G1 CSRNP1 CST6 CTDSP2 CTTNBP2 CTU1 CWC27 CXCL1 CXCL3 CXCL5 CXCL8 CXCR5 CYB5R1 CYP1B1 CYP7B1 CYRIA CYSLTR1 CYSLTR2 D2HGDH DAB2 DAPK3 DAPP1 DBNDD2 DBR1 DBT DCXR DDIT3 DDIT4 DDIT4L DDX10 DDX3X DDX60 DEDD2 DENND4A DENND4C DENND5B DEPDC1 DGAT2 DGCR6L DHCR24 DHDDS DHRS11 DHRS9 DHX34 DHX58 DKK2 DNAAF2 DNAI3 DNAJB1 DNAJB11 DNAJB5 DNAJB6 DNAJB9 DNAJC12 DNAJC3 DNAJC5B DNM1 DNMT3B DOCK3 DOCK5 DOK1 DOK2 DOT1L DPYSL2 DRC9 DSE DTX4 DUSP10 DUSP14 DUSP6 DUSP8 DYNLL1 DYNLT5 DYRK3 DYSF DZIP3 E2F1 E4F1 EDA2R EDNRB EED EFNB1 EGR1 EHF EIF1B EIF2AK2 EIF2AK3 EIF4A1 EIF4ENIF1 ELAVL4 ELOF1 ELOVL6 EMD EMP1 ENC1 ENG ENO2 ENPP2 ENTHD1 EOGT EPB41 EPB41L1 EPB41L3 EPHB2 EPS8 EPSTI1 ERAP1 ERBIN ERCC6 EREG ERFE ERMN ERRFI1 ERVFRD-1 ETNK2 ETV5 EXD3 EXOC3 F3 FAAP24 FAIM FAM110A FAM120C FAM135A FAM135B FAM171B FAM209B FAM20A FAM20C FAM229A FAM43A FANCC FANCF FBLN5 FBRSL1 FBXL4 FBXO15 FBXO21 FBXO31 FBXO6 FBXW5 FCGR2B FCHSD2 FCRLA FCRLB FDX1 FEN1 FER1L6 FERMT2 FES FGD3 FGD5 FGFR1 FGFRL1 FGL2 FHAD1 FHL1 FHOD1 FICD FKBP5 FLI1 FLRT2 FLVCR2 FLYWCH2 FOXN2 FOXN3 FOXO3 FOXO4 FPR1 FPR2 FPR3 FRA10AC1 FRY FUNDC1 FUT8 FYB1 FYN FZD3 FZD5 G0S2 GABBR1 GABPB2 GAL GAL3ST4 GALNT2 GALNT3 GAMT GAN GAPT GATD1 GBP1 GBP4 GBP5 GCA GCH1 GCNT1 GDPD1 GDPGP1 GET4 GFPT1 GFRA2 GHRL GID4 GIMAP1 GIMAP2 GIMAP4 GIMAP5 GIMAP6 GIMAP7 GIMAP8 GINS1 GJB2 GLMP GLRX GLUL GMPPB GMPR GNA15 GNG2 GOLGA2 GOLGA4 GOLGA7B GOLGA8N GOLGB1 GOLM1 GORASP2 GPBAR1 GPC2 GPC4 GPD1 GPR141 GPR150 GPR153 GPR156 GPR162 GPR183 GPR35 GPR65 GPR68 GPR75 GPR82 GPR84 GPRIN1 GRB10 GRB2 GRK3 GRK4 GSDMA GSDME GSTM3 GSTM4 GUCY1B1 H1-10 HADH HAPLN3 HAVCR1 HBEGF HCAR2 HCAR3 HCK HDHD2 HEBP1 HENMT1 HERC6 HERPUD1 HGF HHEX HIC1 HILPDA HIVEP3 HK3 HLCS HLX HM13 HMGCR HMGCS1 HMMR HMOX1 HNMT HOMER3 HORMAD1 HOXA1 HPS5 HPSE HR HRH2 HS3ST2 HS3ST3B1 HSD11B1 HSF4 HSP90B1 HSPA13 HSPA5 HSPA8 HSPB7 HTR2B HTR7 HYCC1 HYOU1 ICAM4 IDI1 IER3 IFI16 IFITM10 IFNAR1 IFNAR2 IFT38 IGF1R IGFBP2 IGFBP6 IKBKE IL10RA IL10RB IL11RA IL12RB1 IL13RA1 IL15 IL15RA IL17RA IL1B IL1RAP IL21R IL36B IL7R INF2 ING2 INHBA INKA1 INKA2 INPP5A INPP5B INPP5D INSIG1 INTS13 INTS9 IPO4 IRAK1 IRF2 IRF2BP2 IRF2BPL IRF4 IRF5 IRF8 ITGA3 ITGAX ITGB3 ITGBL1 ITPKB IVNS1ABP JADE1 JAG1 JAK3 JAKMIP2 JMJD4 JOSD1 JUNB KANK1 KATNAL2 KBTBD3 KCNAB2 KCNJ2 KCNJ5 KCNK13 KCTD17 KCTD7 KDELR2 KEL KIAA1143 KIF11 KIF1B KIF21B KIFC2 KLF16 KLF3 KLF9 KLHDC3 KLHL21 KREMEN1 KRTCAP3 KSR1 L3MBTL3 LACC1 LAMA5 LAMB3 LAP3 LAPTM4B LASP1 LAT LCLAT1 LDAF1 LDLR LGALSL LHFPL2 LILRA1 LILRA2 LILRA5 LILRB1 LILRB2 LIMCH1 LIMK2 LMAN2L LMNB1 LMO2 LONRF1 LOXL3 LPAR6 LRCH1 LRG1 LRP1 LRP3 LRP5 LRP6 LRRC25 LRRC59 LRRFIP1 LTBP2 LTBP3 LYST MAD2L1 MAF MAFK MAGI3 MAMDC4 MAML3 MAN2C1 MANEAL MANF MAP2K3 MAP3K8 MAP4K4 MAP7D1 MAPK13 MARCHF1 MARCKSL1 MARVELD1 MARVELD2 MATK MB21D2 MCOLN2 ME3 MEFV MERTK MET METRN METTL25 METTL4 MEX3B MGAT2 MGAT4A MGAT4B MICAL1 MICALL1 MIDN MINDY1 MMP11 MMP12 MMP19 MMS22L MND1 MNMIP1 MOAP1 MOB3B MON1B MPND MPZL3 MROH7 MSANTD1 MSANTD3 MSANTD4 MSC MSMO1 MSTO1 MT-ATP6 MT-ATP8 MT-CO3 MT-ND1 MT-ND5 MT1E MT1F MT1G MT1H MT1M MT1X MT2A MTFP1 MTFR1 MTHFD1L MTHFD2 MTMR1 MTSS1 MTSS2 MX1 MX2 MXD1 MXRA7 MYC MYL5 MYO10 MYO15B MYO1G MYO9B MYRF N4BP2L1 NAIP NAMPT NAT1 NCAPD2 NCAPG NCF1 NCF2 NCOR2 NCR3LG1 NCS1 NDC1 NDFIP2 NDRG1 NDRG4 NECTIN2 NEDD4L NEFH NES NETO2 NEU3 NEURL2 NEURL3 NFATC1 NFE2L3 NFIA NFKBID NFX1 NGRN NHS NIPAL4 NISCH NLRC4 NLRC5 NLRP3 NOD2 NPC1 NPHP1 NR1H3 NR4A2 NRCAM NRIP3 NSD1 NSUN3 NT5C3B NUDT13 NUDT15 NUF2 NUP210 OAF OAS2 ODC1 OLR1 OPRL1 OPTN ORAI2 OSBPL1A OSBPL5 OSGEP OSGIN1 OSGIN2 OSM OTOA OTULINL OXR1 P2RX7 P2RY2 P2RY6 P4HB PABPC4 PAFAH2 PALD1 PALM2AKAP2 PALS1 PAOX PAPLN PAPSS1 PARP14 PARP6 PARP9 PBLD PBX4 PCBP3 PCDH9 PCDHGA10 PCSK6 PCTP PCYT2 PDCD1LG2 PDE4B PDE4DIP PDF PDGFA PDGFRA PDGFRB PDIA4 PDIA5 PDIA6 PDLIM5 PDPN PDXK PEBP1 PFKFB3 PFKFB4 PGM3 PHC1 PHF1 PHF13 PHF21A PHF6 PHLDA1 PHLDA3 PHLDB1 PHLPP1 PICALM PID1 PIF1 PIGP PIGR PIGX PIK3CB PIK3R1 PIM2 PITPNM1 PJA1 PKIA PKIB PLA2G4A PLAGL2 PLCB2 PLCL1 PLCL2 PLCXD2 PLD1 PLEC PLEKHA3 PLEKHM2 PLIN2 PLPP5 PLPP6 PLSCR1 PLXND1 PM20D2 PMP22 PNKP PNPLA7 PNPO PNPT1 PNRC2 POC1A POFUT1 POFUT2 POGLUT1 POGLUT3 POLB POLR3B POLR3F POP5 PPARA PPARD PPARG PPBP PPDPF PPFIBP2 PPIB PPM1D PPM1F PPM1H PPP1R35 PPP1R3E PPRC1 PRDM1 PRDM15 PRDM8 PREB PRELID3A PRKCH PRR11 PRR16 PRR7 PRRC1 PRRG1 PRXL2B PSMG4 PSRC1 PSTPIP1 PSTPIP2 PTEN PTGER2 PTGER4 PTGIR PTGS2 PTK2B PTPA PTPN2 PTPN6 PTPRU PUDP PUSL1 PVALB PWWP2B QNG1 QPCTL QTGAL RAB28 RAB33B RAB34 RAB3IL1 RAB9A RABIF RABL3 RAC3 RAD51B RALGPS2 RAP2B RAPGEF3 RARG RASA4 RASAL1 RASGRF1 RASL11B RASSF4 RB1 RBFOX2 RBKS RBM15B RBM17 RBMS2 RCBTB2 RCN3 RCSD1 RDH11 RDH14 RDX RECK REX1BD RFNG RFT1 RFX2 RGCC RGL1 RGS18 RGS2 RHBDF1 RHCG RHOF RILPL1 RIOX1 RIPK2 RIPOR1 RMDN2 RND1 RND3 RNF144B RNF145 RNF213 RNF24 RNF26 RNF32 ROBO1 RPA2 RPAP2 RPL39L RPN1 RPP21 RPS6KA2 RRM2 RRM2B RRP1 RTL10 RTN4IP1 RUBCNL RUMY2 RUNX2 RUNX3 RUSF1 RWDD2A S100A13 S100A3 S100A8 S100A9 SACK1G SAMD9 SAMSN1 SASH1 SATB1 SC5D SCAMP5 SCG2 SCIMP SDC1 SDF2L1 SDHAF3 SDS SEC61A1 SEC61B SECTM1 SEMA4B SEMA4C SEMA6B SEMA7A SERINC5 SERPINB1 SERPINB6 SERPINB9 SERPINE1 SERPINH1 SETD5 SETD6 SFI1 SFMBT2 SGCG SGK1 SGPP2 SGSH SGTB SH3BP5 SHANK1 SHLD1 SHOX2 SIGLEC15 SIPA1 SIRPD SLA SLAMF1 SLAMF7 SLAMF8 SLC16A10 SLC16A6 SLC16A7 SLC17A7 SLC17A9 SLC1A4 SLC20A1 SLC22A15 SLC22A23 SLC24A4 SLC25A12 SLC25A19 SLC25A30 SLC25A48 SLC26A11 SLC28A3 SLC29A4 SLC2A1 SLC2A3 SLC2A5 SLC2A9 SLC30A1 SLC33A1 SLC35F2 SLC39A8 SLC41A1 SLC43A2 SLC45A4 SLC48A1 SLC67A1 SLC7A7 SLC9D1 SLFN11 SLFN12 SMAP2 SMARCAL1 SMIM10 SMIM15 SMIM29 SMIM3 SMOX SNAI1 SNRPE SNX20 SNX25 SNX29 SNX9 SOAT1 SOCS3 SORBS3 SORL1 SOWAHD SOX13 SP100 SP110 SP140L SP4 SPAG9 SPHK1 SPIN4 SPNS1 SPOCD1 SPPL2B SPSB1 SQSTM1 SRBD1 SRGAP2 SRGAP2B SRGAP3 SRP68 SRPRB SRPX SRSF7 SRXN1 SS18L1 SSC4D SSTR2 ST18 ST3GAL1 ST3GAL6 ST6GAL1 STAB1 STARD4 STARD8 STAT1 STAT3 STEAP3 STEEP1 STIM2 STK10 STK24 STK39 STK40 STN1 STOM STOX2 STT3A STUM STX3 STX6 SUOX SUPT4H1 SYNC SYNE1 SYNE3 SYNGAP1 SYNJ2 SYPL2 SYVN1 TAF8 TAP2 TASL TASP1 TBC1D10C TBC1D14 TBC1D2 TBC1D31 TBC1D4 TBC1D5 TBKBP1 TCAF1 TCAF2 TCF4 TCIRG1 TDO2 TES TESC TESK1 TEX14 TGFA THBD THBS1 THRA TIFAB TIGD5 TIMM23B TIMP1 TIPARP TIPE1 TIPE2 TIPE3 TLCD3A TLE4 TLR7 TLR8 TM4SF19 TM6SF1 TMEM121B TMEM123 TMEM131L TMEM138 TMEM158 TMEM214 TMEM26 TMEM273 TMEM37 TMEM52B TMEM63A TMEM87B TMIGD3 TNF TNFAIP6 TNFAIP8 TNFRSF10D TNFRSF11A TNFRSF12A TNFRSF14 TNFRSF1A TNFRSF1B TNFRSF8 TNFSF10 TNFSF13B TNFSF15 TNS1 TNS2 TOP2A TOR1B TOR3A TP53BP2 TPD52 TPD52L1 TPGS2 TPM2 TRAF1 TRAF4 TRAPPC14 TRAPPC9 TRERF1 TRIB3 TRIM14 TRIM24 TRIM35 TRIM38 TRIM47 TRIM69 TRIP6 TRMT2A TRMT61A TSC22D3 TSHZ3 TSKU TSNARE1 TSPAN15 TSPYL5 TTC3 TTC39C TTLL1 TTLL4 TTLL5 TUBA1A TULP3 TULP4 TUSC3 TXNDC11 TXNIP TYW3 TZMP1 UAP1L1 UBE3D UBR1 UBXN11 UBXN7 UGCG UGDH UMAD1 UNC13B UQCC6 USB1 USP18 USP2 USP30 USP35 UVSSA VAC14 VASH1 VCAN VEGFA VEGFB VGF VIM VIPAS39 VNN2 VPS53 VRK2 VWA5A WARS1 WDFY1 WDHD1 WDPCP WDR82 WNT5A WWC3 XBP1 XIRP1 XXYLT1 XYLT2 YIPF2 YPEL2 ZBED3 ZBTB14 ZBTB42 ZC3H11D ZC3H12D ZCCHC24 ZDHHC13 ZFAND4 ZFP36L2 ZFPM1 ZFR ZFYVE16 ZFYVE28 ZG16B ZHX1-C8orf76 ZIK1 ZNF12 ZNF121 ZNF195 ZNF200 ZNF219 ZNF250 ZNF296 ZNF316 ZNF318 ZNF319 ZNF324 ZNF354B ZNF354C ZNF365 ZNF462 ZNF467 ZNF516 ZNF526 ZNF550 ZNF572 ZNF579 ZNF583 ZNF587 ZNF589 ZNF605 ZNF70 ZNF71 ZNF746 ZNF747 ZNF749 ZNF777 ZNF786 ZNF805 ZNF835 ZNF852 ZNG1E ZNHIT6 ZXDA ZYX
